Gene lists read by software from the paper's tables and supplementary files (Rummagene). Names were converted to human gene symbols, whatever the organism studied; row order is not kept.

Genes (366): ABCB4 GSTA5 CBR1 CYP2C9 ABCB5 TBXAS1 ABCC4 ABCC9 ABCA13 SLC29A2 CEL SLC22A15 GSTM5 CES2 AADAC SLCO1B3 PTGS2 CYP4F8 KYAT1 ADH5 DDOST ABCE1 ALDH9A1 CHST2 CYP27A1 SULT1A2 ALDH2 CHST6 SULT1B1 GZMB ALDH5A1 SLC15A2 ALDH1A3 ABCF2 ABCA1 AANAT VDAC2 AQP9 CYP2C18 CHST7 CBR3 SLC7A11 MGST2 MGST3 SLC7A8 CYP2A7 NR1I3 ACSL3 CYP2A6 SULT6B1 CYP7A1 SLC19A3 NQO2 HPRT1 SLC22A6 CYP11B1 EPHX2 GSTZ1 CYP24A1 SLC7A7 CYP11A1 SLC5A4 GSTO1 PPARD GAMT ACSM1 ABCG2 UGT1A8 AOC1 ACSM2B ARNT GSTA3 MVP AGXT SLC19A2 SLCO5A1 ADH6 CYP1A2 SLC28A1 CHST9 FMO4 EXOC6 SLC16A2 SLC22A4 ALDH3B2 B2M ABCD4 RALBP1 SLC3A2 ABCC6 SLC16A13 SLC28A2 SULT1C2 UGT3A1 SLC22A8 SLC16A6 PPARA SLC16A9 UGT2B11 SULT2B1 ABCA7 CYP2W1 UGT1A10 CYP4Z1 GPX6 UGT2B10 ABCG4 CYP2C8 PTGES ABCA8 NNMT SLC2A2 AKAP9 ABCA2 METTL1 FMO2 SLC38A5 CYP21A2 PON2 SLC19A1 ABCB11 GSTA2 CYP2B6 TAP2 G6PD CES5A ADH4 UGT1A5 ABCA12 SLC22A25 UGT2A1 NR3C1 BAAT CYP7B1 FAAH ACSL1 GSTA4 SLC16A12 ABCC11 UGT1A4 ABCF3 ALDH1A2 ABCB10 SLC22A13 CHST13 ABCC10 SULT1C3 AOX1 GSTP1 CHST11 GSTM1 SLC2A3 SLC22A3 UGT2B28 CYP3A43 CYP2J2 UCHL3 ATP7A FMO5 ABCA6 SPG7 NAT1 UGT1A1 ALDH1A1 TAP1 SLCO2B1 MAOB CYP3A5 SLC16A1 ALB PTGS1 GPX4 GET3 NR1I2 CYP4B1 SLCO1A2 ABCB1 CYP26C1 CYP3A4 SLCO3A1 SLCO2A1 SULT1A3 SLC22A5 SETD4 GSTA1 ORM1 CYP51A1 ABCA9 ABCD2 SLC16A4 SLC7A6 SLC38A2 CHST3 SLC10A2 ALDH7A1 ABCC1 SERPINA7 HMGCR DPYD ADH7 ASMT SLC22A7 CYP4A11 ALDH3A1 CYP26A1 SLC28A3 UGT1A3 ABCB8 ARSA SLC16A14 ABCG8 CYP2C19 UGT2A3 ADH1C ABCA10 CHST5 ABCC12 SLC22A12 SAT1 SLC5A6 CYP20A1 CYP2S1 CYP4F2 SLC22A1 VKORC1 UGT1A7 PON1 SLC6A6 CHST4 ABCD3 SLC16A8 CHST8 SLC15A1 SULT1E1 TPMT SLCO1B1 UGT2B15 ACSM3 SLC2A1 ABCF1 GSTM4 GSTK1 CYP19A1 SLC16A11 NQO1 SLC7A9 SLC22A23 ALDH4A1 AHR ABCC8 NAT2 FMO1 ADH1B SLC31A1 ABCA4 ABCA5 GPX3 SLC5A1 ATP7B CYP1A1 SLC16A10 CYP17A1 GPX2 CYP4F12 GSTT2 PTGIS ABCB7 TYMS AQP7 UGT2B7 MAOA SLC10A1 SLC13A1 SLC22A10 PPARG GZMA EPHX1 ALDH6A1 DCK SULT4A1 CROT ADH1A SLC22A14 SLC16A5 SLC67A1 ABCB6 RXRA ABCC3 PON3 GSTM2 UGT8 CYP11B2 CYP2E1 ABCA3 ALDH1B1 SLC22A2 SLC25A13 SLC22A11 UGT1A9 ALDH3B1 HSD17B10 GLYAT CYP46A1 ALDH3A2 SLC16A7 CYP8B1 ALDH8A1 UGT2B4 CYP2D6 CES3 SLC29A1 CHST10 GPX5 GSTM3 MAT1A CYP4F11 ABCB9 ACSL4 TPSG1 MGST1 SLCO4A1 ORM2 CYP26B1 UCHL1 CYP3A7 ABCG1 FMO3 GPX1 PNMT ADHFE1 CYP27B1 SULT1A1 SLC7A5 RPL13 SLC3A1 ATP6V0C CYP2A13 ABCC2 XDH CYP1B1 ESD CYP2R1 TST CDA SLC22A16 HNMT UGT1A6 ABCD1 ABCG5 GSTO2 SULT2A1 CHST1 GNMT DHRS2 AS3MT SLC22A9 CYP2F1 SLC22A17 CES1 VDAC1 SRRT ABCC5 CYP39A1 NAA20 UGT2B17 AQP1
Column: 41467_2023_35808_MOESM4_ESM.xlsx-Supplementary_Data_1-Gene
Caption: sex-stratified GWAS summary statistics from the UKBB (http://www.nealelab.is/uk-biobank, Fig. 1a). We analyzed 564 traits (4**2**)  Supplementary Data 1-20

Genes (5): VKORC1 PON1 ADH1C ALDH2 UGT2B17
Column: 41467_2023_35808_MOESM4_ESM.xlsx-Supplementary_Data_7-gene_id_ensembl; 41467_2023_35808_MOESM4_ESM.xlsx-Supplementary_Data_8-cis_gene; 41467_2023_35808_MOESM4_ESM.xlsx-Supplementary_Data_9-cis_gene
Caption: sex-stratified GWAS summary statistics from the UKBB (http://www.nealelab.is/uk-biobank, Fig. 1a). We analyzed 564 traits (4**2**)  Supplementary Data 1-20

Genes (335): ASMT ALDH1A1 NR1I3 CBR1 SLC22A4 CYP2C9 CYP11B1 FMO3 SLC7A11 UGT1A9 ABCG4 CYP2S1 UGT1A6 MGST1 ACSL1 CYP3A43 CYP39A1 ABCG2 SLC16A5 FMO2 CYP2A13 FMO1 SULT1B1 AQP9 SULT2A1 ABCA8 HPRT1 RXRA GSTM3 SLCO1A2 TYMS SLC16A12 CBR3 CDA DHRS2 NNMT SETD4 ALDH9A1 ORM2 ABCC10 ADH1C SULT1A3 ABCF1 UGT2B7 ORM1 ABCC8 SLC7A9 SLC38A5 SLC19A3 AQP7 UGT3A1 ABCF2 CYP2C8 NR1I2 GSTM1 CHST2 SLC16A4 CYP11A1 ALDH1B1 SLC7A7 GSTO2 ALDH7A1 GPX1 SLC19A1 SLC5A6 SLC16A11 SULT2B1 ABCA4 AOX1 SLC29A1 CYP20A1 ABCG8 SLCO2B1 GPX3 ABCA1 SLC16A13 ABCA13 CYP51A1 HNMT SAT1 NAA20 CYP3A5 UGT1A1 PTGES SLC16A6 SLC22A15 SLCO1B3 ABCC9 GNMT SLC28A2 TPSG1 CHST4 CYP26B1 SLC29A2 ACSL4 GSTA2 MGST3 UGT2B15 CYP2W1 SLC28A1 UGT2B28 TAP1 ARSA SLC22A23 SLC16A7 XDH UGT2A3 GSTO1 PTGIS GSTT2 BAAT EXOC6 NAT1 ABCC1 ALDH1A2 CROT ABCA9 CHST9 PTGS2 AQP1 GAMT RALBP1 ABCB1 TST CYP4F12 GPX4 SLC6A6 CYP4F11 TPMT UGT2B11 GSTA4 ABCF3 CYP2A6 SLC22A7 ABCC4 GSTK1 NQO2 CYP2C19 DDOST ALDH5A1 SLC22A25 ABCC6 SLC3A2 CHST3 ABCG5 ABCB8 EPHX1 SLC2A3 SLC38A2 ADH5 GSTZ1 CES2 GET3 ABCD3 SPG7 CHST11 UCHL3 CYP2B6 SLC16A2 ADH6 ACSM1 CHST8 ALDH3A2 SLC15A2 SLC2A1 GZMB ABCA2 CES5A CYP3A4 SLC2A2 SLC22A10 SLC28A3 PTGS1 CYP4A11 ADH7 ACSM3 GPX2 SLCO4A1 CEL ALDH8A1 PNMT SULT4A1 ABCD4 ADHFE1 CHST7 CYP27B1 DCK SLC10A1 ABCB7 CYP2D6 CYP17A1 ALB SRRT SLC22A11 AKAP9 ABCA6 GSTM5 CYP4Z1 ABCA7 CYP1A2 ACSL3 CYP7A1 RPL13 TAP2 VDAC1 PPARG ABCB4 MGST2 MVP ATP7B DPYD CYP2A7 SLC16A1 GLYAT CES3 ESD FMO4 ABCB9 CYP4B1 SLC7A6 SULT1A1 PPARD UGT2B4 ADH1A CYP21A2 UGT2A1 SLC22A9 KYAT1 CYP4F2 SLC5A4 SLC15A1 SLC16A10 SLC16A9 SLC16A14 CHST13 SLCO1B1 ABCB6 SLC22A1 CHST5 GSTP1 AADAC HSD17B10 CYP3A7 SLC22A3 CYP7B1 UCHL1 EPHX2 GSTM4 CYP26A1 HMGCR ABCC11 ABCA10 CYP27A1 SLC7A5 SLC7A8 GSTA1 NAT2 SLCO3A1 UGT1A7 ABCB11 ABCD1 CHST10 SLC5A1 CES1 ATP6V0C NQO1 UGT1A4 SLC19A2 NR3C1 ALDH3B1 CYP2C18 CYP1B1 SULT1C2 SLC22A14 MAOA SLC31A1 SLC22A17 CYP46A1 AS3MT SLC22A13 ALDH3A1 AHR GSTA5 ABCA5 SLC67A1 PON2 PPARA VDAC2 CYP2R1 ACSM2B SLC22A5 ADH4 ABCC3 GZMA PON1 ALDH4A1 ALDH2 ABCC2 SULT1E1 METTL1 ABCE1 FAAH CYP8B1 SLC16A8 G6PD SLCO2A1 ABCC5 ABCB10 VKORC1 ABCG1 AGXT TBXAS1 SERPINA7 ALDH6A1 CHST1 ATP7A CYP2J2 AOC1 ADH1B SLC3A1 UGT2B17 ALDH1A3 ARNT B2M FMO5 MAT1A SULT1A2 CYP1A1 MAOB UGT2B10 PON3 ABCA3 CYP2E1 SLC25A13 GSTM2
Column: 41467_2023_35808_MOESM4_ESM.xlsx-Supplementary_Data_15-ensembl
Caption: sex-stratified GWAS summary statistics from the UKBB (http://www.nealelab.is/uk-biobank, Fig. 1a). We analyzed 564 traits (4**2**)  Supplementary Data 1-20

Genes (336): MVP CDA SLC22A4 CYP2A13 SLC22A13 SLC38A5 ABCA1 ABCA13 SLCO1B1 MGST2 AS3MT UCHL3 MAOA ALDH8A1 SLC16A9 CYP2S1 CYP27B1 EPHX2 SLC19A1 ALDH3A2 SLC2A3 FMO2 GSTM2 ABCB10 ABCA6 ALDH2 ABCA7 ACSM3 SLC16A4 UGT1A6 ALB ALDH6A1 ALDH1A3 ALDH5A1 GPX3 AADAC GSTK1 CYP2C19 SLC28A2 CYP2W1 UGT1A9 GLYAT GSTT2 CYP2A7 ALDH3A1 GSTA2 CYP3A7 HNMT ABCC5 CHST11 GAMT SLC22A15 MAT1A RXRA ACSL1 PPARA SLC22A23 SULT1A1 SULT2B1 NR1I2 ABCG4 ABCA2 CYP46A1 PTGS2 GSTA4 SLC16A10 SLC7A5 SLC22A9 ATP7A SLC22A10 AQP1 SLCO2B1 CES5A SLC25A13 SLC3A2 CYP1A2 CYP39A1 SLC22A11 SLCO4A1 TAP1 CHST4 ABCB9 NAT2 CYP17A1 NR3C1 CYP4F11 CYP4F12 SERPINA7 ABCF2 ACSM2B ABCG5 SLC67A1 UGT2A3 ADH1A ABCA8 ABCC6 ALDH1A1 B2M PON1 NNMT TYMS GSTA5 AQP7 CHST10 UGT1A4 SULT1A2 CYP27A1 SLC7A8 ABCG1 ATP7B ABCB11 SULT2A1 SULT1E1 CYP20A1 SLC16A7 CYP3A43 XDH SLCO3A1 SLC16A1 NQO2 CHST2 GPX4 CYP4B1 UGT1A3 CYP26A1 HSD17B10 CBR3 KYAT1 ALDH3B1 SLC16A2 SLC16A14 EXOC6 UGT2B15 ACSM1 GZMB SLC16A5 SLCO2A1 GSTM1 DPYD UGT1A7 SLC3A1 EPHX1 GSTA1 SLCO1A2 CHST8 SAT1 SLC16A11 SPG7 CYP3A5 UCHL1 GSTP1 BAAT SRRT ACSL3 CYP11B1 UGT2B4 ALDH7A1 SLC19A2 VKORC1 PTGES CBR1 SLC5A1 CHST1 UGT2A1 NR1I3 TPSG1 CYP2A6 TPMT VDAC1 SLC28A3 CHST7 SLC22A17 HMGCR ABCC2 CYP7A1 ADH1B CYP2J2 GSTM3 PPARG CYP2D6 ACSL4 SULT4A1 ABCB8 SULT1B1 ABCA9 ARNT SLC7A11 CYP2C8 GSTO1 PTGIS CHST13 AOX1 TBXAS1 ALDH1B1 MGST3 ADH1C SULT1A3 SLC29A2 SLC29A1 FMO4 ALDH1A2 ABCC8 SLC5A6 ABCC3 SLC16A8 GSTO2 GSTM5 GSTM4 SLC31A1 PTGS1 CROT CES2 SLC16A12 DDOST ABCB7 ASMT CES1 GSTZ1 SLC2A2 SULT1C2 SLC22A5 UGT2B17 CYP26B1 UGT2B11 UGT2B7 ADH6 SLC7A9 ALDH9A1 CYP4A11 ABCB4 SLC7A6 AGXT ABCC1 UGT1A1 SLC19A3 AQP9 SETD4 CYP21A2 PON2 GPX2 G6PD SLCO1B3 SLC22A14 CYP3A4 SLC2A1 RPL13 NAA20 ABCE1 ALDH4A1 SLC22A7 ABCA5 FMO5 PNMT ARSA SLC6A6 CHST3 CHST9 CHST5 CYP2B6 MAOB HPRT1 METTL1 SLC22A1 CEL ABCC9 VDAC2 ORM2 ABCC11 SLC38A2 ABCA3 CYP1B1 DCK ABCC10 PPARD CYP51A1 FMO1 GET3 CYP1A1 ABCG2 CYP7B1 ORM1 ADH4 ESD SLC16A6 AHR AOC1 ABCA4 CYP4F2 FAAH RALBP1 UGT2B28 CYP2E1 GZMA TST FMO3 CYP8B1 ADH7 CYP2C9 NQO1 UGT2B10 SLC28A1 AKAP9 SLC5A4 NAT1 ABCD4 GPX1 CYP4Z1 CYP11A1 GNMT SLC16A13 MGST1 SLC15A2 ABCG8 ADH5 SLC15A1 ABCB6 ABCF1 CES3 SLC10A1 ABCA10 ABCC4 ABCD3 ADHFE1 CYP2C18 ABCB1 UGT3A1 PON3 SLC22A3 SLC22A25 ABCD1 DHRS2 CYP2R1 ABCF3 ATP6V0C SLC7A7 TAP2
Column: 41467_2023_35808_MOESM4_ESM.xlsx-Supplementary_Data_15-external_gene_name
Caption: sex-stratified GWAS summary statistics from the UKBB (http://www.nealelab.is/uk-biobank, Fig. 1a). We analyzed 564 traits (4**2**)  Supplementary Data 1-20

Genes (20): AS3MT CYP3A4 DHRS2 UGT2A3 FMO4 CHST2 GPX4 CYP2C19 CYP1A2 SLC16A11 EPHX1 SLC3A1 CYP3A7 UGT2B17 GPX1 SLC16A14 ACSL4 CYP2W1 CYP3A43 CHST4
Column: 41467_2023_35808_MOESM4_ESM.xlsx-Supplementary_Data_16-ensembl; 41467_2023_35808_MOESM4_ESM.xlsx-Supplementary_Data_16-external_gene_name
Caption: sex-stratified GWAS summary statistics from the UKBB (http://www.nealelab.is/uk-biobank, Fig. 1a). We analyzed 564 traits (4**2**)  Supplementary Data 1-20

Genes (18): ABCC2 SLC16A1 ABCG5 ALDH5A1 SLC29A2 CYP17A1 SLC22A11 CYP20A1 ALDH3B1 PPARA CYP7B1 ALDH2 SLCO5A1 SLC22A2 SLC5A6 ABCG2 ALDH8A1 ABCB9
Column: 41467_2023_Article_35808.nxml--Cis
Caption: < 0.05. In total, we identified 25 traits harboring at least one SDEs (Fig. **1**)  Summary of SDEs found in different traitsALDH2ABCG2SLC16A1SLC22A11SLC5A6ALDH8A1ALDH3B1SLCO5A1CYP20A1CYP17A1ABCB9ALDH5A1PPARAABCG5SLC22A2SLC29A2ABCC2CYP7B1

Paper: PMC9837057
